Gene lists read by software from the paper's tables and supplementary files (Rummagene). Names were converted to human gene symbols, whatever the organism studied; row order is not kept.

Genes (8): FOSB, GAPDH, IGF1, JUN, LIF, PDGFRA, VEGFA, ZAP70
Column: bsr-38-bsr20181015.nxml--Name
Caption: the current study were VEGFA, PDGFRA, FOSB, JUN, IGF1, and LIF are listed in **Table 2**  List of SYBR green primers used in current studyGAPDHVEGFAJUNIGFIPDGFRAFOSBLIFZAP70

Paper: PMC6250806
